Paper: PMC5564570
Gene lists read by software from the paper's tables and supplementary files (Rummagene). Names were converted to human gene symbols, whatever the organism studied; row order is not kept.

Column: oncotarget-08-47356-s002.xls-Hypomethylated_genes-Unnamed_1
Caption: 143 genes that were hypomethylated in more than 95% of the 268 CRC samples (**Supplementary Table 2**)
Genes (128): TNS4, CYP2D7, MYLK2, SCGB1D1, ATP4B, MRGPRX4, HAL, INHBE, MMP13, S100P, ACER1, BPIFB6, F2, CFAP45, MYOG, DBH, NR2E3, TRIM51, SCN7A, MAGEC1, DPPA2, HIPK4, CRYAA, PAEP, CLCN1, UCN2, WFDC12, DPPA3, CST2, KRTAP13-3, NAPRT, SERPINF2, CARD14, TAS1R2, ADAM2, NEU2, TBC1D3C, SH2D2A, BFSP2, SHANK1, CSNK1G2, CIMAP1D, MYL7, DCAF4L2, ALPK2, FCN2, DYRK4, FGF6, RHO, AKT3, S1PR4, PSORS1C2, FCN1, BPIFB2, IL5RA, FCGR3B, CCND1, KRTDAP, CIMAP1A, CEACAM6, RIPOR2, SCGB2A2, OCM, USP6, TNNT2, TNFSF11, SPO11, F10, DNAJA4, MST1R, TFDP1, DNAJB8, KRT73, C1QC, CEBPE, KIR2DL1, ADORA3, PUF60, CNTNAP4, TREM2, SIRPB2, ABHD16B, LCE1E, KRTAP13-1, CCL17, LAIR2, POU5F1, SIGLEC9, TM4SF19, TSSK1B, SOFU1, THOC6, KAZALD1, ATP2B2, GPR31, NPBWR2, FFAR1, PSKH2, TEX101, TNNI2, IKZF1, BHLHA15, ATP1A4, CLEC4D, FCRLB, GPC2, VENTX, CFAP46, ASB16, INS, TLR9, MAGEB6, CBFA2T3, SPRR3, KRT74, PSG9, SLC11A1, PGLYRP2, TRMU, RAPSN, GJC2, MSLN, PDZK1IP1, CCL18, KRT82, LILRB5, KCNK16, L3MBTL1

Column: oncotarget-08-47356-s002.xls-Hypermethylated_genes-Unnamed_1
Caption: 143 genes that were hypomethylated in more than 95% of the 268 CRC samples (**Supplementary Table 2**)
Genes (26): QKI, NTRK3, TM6SF1, ZNF134, TMEFF2, TFPI2, FLI1, HELZ, CNRIP1, NSG1, PHOX2A, ADHFE1, IRF4, ZNF132, ITPKB, ST6GALNAC5, TPM4, SOCS3, NELL1, SLC6A15, VAV3, NEUROG3, KCNK12, GPM6A, KCNQ5, NEUROD2

Column: oncotarget-08-47356.nxml--Gene_Symble
Caption: We found 143 genes that were hypomethylated in more than 95% of the **2**  Down-deregulation numbers of the 14 frequently hypermethylated genes in 16 CRC samples compared with their paired adjacent normal tissues from TCGACNRIP1ZNF134PHOX2AFLI1NTRK3KCNQ5GPM6A
Genes (7): IRF4, ADHFE1, NELL1, NSG1, SLC6A15, ZNF132, TMEFF2

Column: oncotarget-08-47356.nxml--Gene_Symble_1
Genes (7): NTRK3, FLI1, KCNQ5, PHOX2A, CNRIP1, GPM6A, ZNF134
